Source: Rummagene, which extracts columns of genes from supplementary tables. Genes are given as human symbols even where the study used another organism, and not in the table's order.

Genes (40): ETF1 KIF16B ITGB5 FASN MCM4 RYR3 MGAT4B FARSA AFF4 CTSC PROCA1 PRKCZ ERBB3 ARTN KIFC2 FLT4 MAP2K5 CHAD VASP GPCPD1 WNT8A ATP6V0A4 ST6GALNAC3 PPP2R5D TP53I3 HBEGF ABRAXAS1 NME7 ATM CDH15 MMUT OGG1 PPCDC SLN CGN MAD2L2 SOCS3 FOLR1 ALG5 PCK1
Column: mmc7.xlsx-Sheet1-Unnamed_10

Paper: PMC12540303
